Gene lists read by software from the paper's tables and supplementary files (Rummagene). Names were converted to human gene symbols, whatever the organism studied; row order is not kept.

Genes (75): HMOX1 HSPA1A DNAJC12 COX17 DNAJC10 BLZF1 PFDN1 ASF1B DNAJC4 DNAJA1 DNAJC15 DNAJB9 PSMG3 HSPA12B TCP1 SKAP1 HSCB DNAJC30 HSPA4 DNAJC8 HSPA14 DNAJC2 DNAJC5B DNAJC16 DNAJB14 HSP90AB1 DNAJC25 HSPD1 DNAJB6 HSPA2 ATOX1 BAG1 RO60 DNAJA2 HSP90AA1 DNAJC6 DNAJC3 DNAJB2 TRIM21 CCT6A HSPA9 ASF1A HSPH1 CLPB HSPA13 RAB1A TRAP1 DNAJC24 BBS10 DNAJB11 DNAJC19 DNAJC14 DNAJB5 DNAJB1 DNAJC5 DNAJB4 HSPA8 ERAL1 CCT4 DNAJC11 DNAJC27 DNAJB8 DNAJC22 DNAJC7 BCS1L RIC3 PSMG1 DNAJC28 CCT7 HYOU1 DNAJC1 DNAJC17 DNAJA3 SEC63 DNAJB12
Column: 41467_2025_65178_MOESM4_ESM.xlsx-Sheet1-Rescuer

Genes (33): PSMG2 SKAP1 HMOX1 DNAJC11 BLZF1 CCT7 CCT6A HSPA2 DNAJB11 DNAJB8 DNAJB9 DNAJB2 DNAJC5 HSPA14 HSPH1 HSPA13 SEC63 DNAJB5 DNAJB4 DNAJB1 UBE2D4 RAB1A DNAJB6 PSMG1 DNAJB12 DNAJC25 DNAJA1 DNAJC16 HSPA1A DNAJC3 DNAJA2 ASF1B ERAL1
Column: 41467_2025_65178_MOESM6_ESM.xlsx-Sheet1-Rescuer

Genes (590): SPP1 RGS7 LST1 IL10RA PLCZ1 PYHIN1 VCP YWHAQ GSDME FN3KRP UXS1 NMUR1 CRISPLD1 CBY1 RAD51D WFDC11 MORN3 ELF4 UIMC1 SPMIP8 FGF8 TMEM144 CTDSP2 NEBL XAGE2 IL1RAP FHL2 RPS6KL1 RIPK3 MLLT11 PPP1CA S100A1 RNF19B CLDN15 WFDC2 GPATCH4 PSMD13 NDUFAF7 LCE3C PSMB3 CXCL13 SAMD7 XCL2 GRK4 RPL37A MAGOH DEFA5 CS SVOPL MAGEB6 ARL4C BARX1 PRR15L CCND3 NUDT16L1 PKIG H4C8 B4GALT2 HACL2 RMP24 ACTRT3 NPFF MYOG MAGT1 SPATA45 GCKR SLC39A9 GABARAPL1 FGF1 RPL22 MCM9 LYG2 TINCR SAP18 CD1D GPR146 COG4 ACBD7 ABRAXAS1 TRIM27 SPOPL KIF24 SSX3 SSMEM1 HCST POU6F1 PCDHB5 MYADM CSMD2 RGS20 SLC7A9 SMARCB1 ANKRD44 VAMP4 MARK4 GLT1D1 TPTE FAF2 TULP1 POLR2D TRIM39 IRGM MLC1 SENP8 RIPPLY1 FUT1 C11orf71 NME1 CRB3 FABP6 SLC35C1 SYT16 TRIM32 SACK1F POMZP3 DEFB104A SP4 PSMF1 TRIP4 STX5 ISG20 FABP7 COX7B2 CNBP ARMCX5 MYF6 TCP10L MYO10 C10orf62 NPHP1 SORBS3 LCP1 NDUFS5 HJV BPHL REXO4 F3 CLDN7 NR1I2 ZNF286A SERINC2 IGIP RASGEF1C AUH PTPRS PGC ZBTB24 EEIG1 PRDM1 DUSP12 NKD2 ARG1 SPACA3 EIF4A1 DDX31 KRTAP12-1 FAAP100 CADPS GSTK1 HYPK PYM1 ELMO1 POLR1D COL4A6 CDK2AP1 GLT8D1 TTC39B SNTG2 RPL30 PDE6D LAMTOR2 BBS10 ARMCX2 ZMYM5 MOB3C G0S2 PCP4 ANXA1 DCDC2B HMGB4 FAM167B CIAPIN1 SLC66A1 CD48 H2AJ FAM170A MCFD2 PYROXD2 DYM FAM161A IYD LRRIQ3 KCNE4 BMPR1B NRIP3 TSACC CDC42SE2 AQP11 MTHFD2L SCGB1D4 EPPIN LMX1A APEX1 SLC6A20 MON1A ABHD11 NUDT6 TSPYL6 TPK1 SMIM8 FSTL1 SPN CYSTM1 TMEM147 MT1A MYO5C CCDC88C PAICS COMMD8 BTNL9 BBX UBXN11 RPL36 RAD23B PYCARD GABRE S100A16 DMD SRP14 PLEKHG6 ESRP1 NIP7 WTAP SLC25A25 HP1BP3 DEFB134 PHF20L1 CHRFAM7A HACL1 ASCC3 RPS19BP1 DDX53 PSMC3 ANKRD10 PCOLCE2 ZNF768 HDAC3 LIMCH1 CD22 ANO6 STK16 PPP1R12B MTMR14 GDA KLRC1 ING5 TCTN3 DRG1 ARID3B RUSF1 GCSAML ODAPH NINJ1 SULT4A1 SCRG1 SCOC SRPK2 SNRPA DYNC1I1 ZFAND5 CCM2 GPS1 SPCS1 DOK6 CIRBP TWIST2 NIPAL1 STX12 LCE4A AGPAT3 SPINK7 TCN1 RNF34 PPP2R3B DEFB127 GLB1L2 MRPS6 FRG1 NEFL PIP AK4 CAPN5 EIF3E OVCA2 UROD HOXB6 SPRY1 C15orf40 ZNF738 STAU2 CDK6 LRIT3 OSTN OCIAD2 MRPL28 SRP9 ZNF280A MANBAL DAZAP1 COPS8 GSPT2 GAD1 TUBGCP4 NANOG GPM6B PANK2 DEFB121 LRRC39 ATP4B FRMD5 H3C3 FKBP6 CPXCR1 SYT17 DEXI HOXA9 MAGEA1 SEC63 IFNGR1 MORN4 JMJD6 ZNF692 REG4 TMEM196 CENPO CDA SQLE NOX4 ST6GALNAC6 TGIF2LX ASTE1 HSPB7 PAPSS1 RPL15 ZC3HC1 ABHD17A DCAF10 SDHA MAP3K13 MORN2 PISD HMGN4 TBC1D22B OSER1 NSG2 TMSB4Y PSG9 CMC4 FIMP1 TRIM16 PSMD12 ZNF543 EGLN1 EIF2B1 CHST4 SEPHS1 IFNA10 CNIH3 GK LSMEM1 APOH CLEC4E CCL21 IGF2 ZNF257 SPRR2A PCGF2 LYPD6B PEA15 RPL6 ZSCAN26 NR2C2 DDX55 MZT1 KCNAB2 MRPL47 MYG1 TPMT MEAK7 XRN2 ATP6V1G1 SLC22A14 EDEM3 PPP1R3C PTMS ARHGAP36 LRRC41 ZBTB44 KRT38 SLC12A8 PIGF TAC1 CLEC14A LRRC27 CDK17 GRN HGF MOGAT2 RPS13 AAMDC HSD3B2 CLSTN2 PAPLN ARF6 OR10H1 PATE1 NFYC POLR2J FCF1 TMEM236 VWC2L H1-4 VPS29 UBE2I CTTN PRSS57 MIA2 CYP26B1 AKT2 RTP2 APEH MUCL3 SYNE2 ANKRD40CL TUG1 H4C11 CCDC137 KLKB1 YWHAB EDNRB S100A8 SLC39A3 CHAC2 SLC68A1 HSDL1 YWHAG GIP LSMEM2 SEC13 PPP2CB DRICH1 EIF2B4 CD14 ZNF329 SPTSSA FRMD6 AGO3 SOX15 DEFB123 CCT4 ZNF44 CRYAB CYREN ATAD1 TUSC2 BNIP5 GPR12 FASN PPP6C SMYD4 UBE3A SERPINA10 PPBP PLXNB1 SOST UBAC1 OAS1 PCMT1 FKBP2 LPL KRTAP13-1 CCPG1 SCML4 LHX6 C1D DMTN TCIM TRIM72 RHOC LRPAP1 NR2C2AP H4C2 WFDC10B MT1E PAGE1 C9orf43 NDUFB6 ASIP PRDM5 ZNF133 C9orf57 XPNPEP1 SUMO1 HLA-DRB3 ARHGEF40 AKAP7 GBP6 LIMS3 ARMCX1 ZNF704 PANK1 VRTN TAC3 PRKN ANKRD29 FAM168B APLN UBL3 NEURL3 IER3IP1 CABP5 LMAN2L INPP5J METAP1 SSNA1 ZNF92 UBE2E3 SNCA C12orf43 PLEKHB2 SH2B3 ATP6V1G3 CCDC150 THRSP RWDD2B SMPD3 AIFM2 SNRPB IGF2BP3 XIRP2 APOOL ERLIN2 CNIH2 FKBP7 ADAMTS4 SELENBP1 C1QTNF1 KLHL12 GORASP1 WDR6 CTSV MSRB2 CDC20 DLGAP2 PVALB C1orf226 COX7B PAM16 BCAS2 MRPS24 MYL12B SNX20 STAP1 LSM6 WDR46 CLEC4A SMAD3 RNPS1 CSNK1D TXNDC15 PDLIM7 KRTAP4-1 GCSH ERAL1 CPN1 DYNLL1 PSG4 EPB41L3 MLLT10 OPTN SEC61G NPHP4 GAGE1 MT1X CCDC158 FNTB C8G LMBR1L FGF11 ADISSP
Column: 41467_2025_65178_MOESM7_ESM.csv--Gene

Genes (45): MORN3 POU6F1 DDX53 PDLIM7 RGS20 LSM6 RPL36 IL1RAP YWHAG SDHA DEFB123 SP4 YWHAB RNPS1 DRICH1 NDUFAF7 RAD23B H1-4 CTDSP2 LMX1A OAS1 PPP6C DMTN PLCZ1 MTMR14 PCP4 PPP2CB HSPB7 PEA15 CXCL13 TGIF2LX C10orf62 TRIM32 NFYC PHF20L1 POLR2J RPL30 CPXCR1 GORASP1 CNIH3 MYF6 KRTAP13-1 COX7B JMJD6 PIGF
Column: 41467_2025_65178_MOESM9_ESM.xlsx-Sheet1-Rescuer

Genes (271): PPIL2 DNAJA2 BBS10 PLOD1 TMX1 IFT88 DNAJC16 HSPB6 STUB1 PPIL6 TCP1 DNAJB14 P4HB IFIT1 CALR SIL1 CCT2 SGTB PPIB DNAJC19 PPWD1 STIP1 TTC39B CCT7 PRDX4 SGTA ZFC3H1 TTC36 RAPSN TMTC3 PEX5 TMTC1 RPAP3 PDRG1 DNAJC1 DNAJB12 ST13 TTC7A FKBP2 HSP90AB1 ERLEC1 TUSC3 BCS1L TOR1A PPID BAG4 DNAJC7 MKKS DNAJC6 SRP72 PSMG1 TTC4 WDTC1 TTC27 PPIL4 TXNDC16 FKBP15 TTC21A GAK TMTC2 PPIF DNAJC10 CRYAB PDIA4 CDC37L1 DNAJB4 CABIN1 TXNDC5 DNAJC12 IFT56 OGT PPIC VCP DNAJB5 DNAJC13 VBP1 TXNRD1 DNAJB11 TTC23 GRPEL1 IFIT5 DNAJC8 CDC16 TXNRD3 NOXA1 HSPA6 HSPBP1 PFDN5 PLOD2 HSPA12B HSPA5 PTGES3 HSPB1 DNAJC11 CCT4 DNAJB6 FAXC ATAD3B PPIH HSPA14 NLN TTC8 DNAJA3 TTC5 DNAJC24 CLPX P4HA1 DNAJC30 AFG3L2 PPIL1 HSPB8 PFDN2 ANAPC5 FKBP5 PDCD11 CDC27 QSOX1 PLOD3 DNAJC28 DNAJB13 TTC9C GPSM1 CRNKL1 SERPINH1 DNAJC14 HSPA13 HSPH1 TMTC4 FKBP4 KLC2 TOR3A PDIA6 HYOU1 BBS4 DNAJB1 CLGN HSPA2 HSPA4L TTC32 GTF3C3 SEC63 KLC1 CDC23 KLC3 BAG1 FKBP1A SRP68 DNAJC9 FKBP7 HSPA8 P4HA2 TTC33 TTC14 DNAJC2 TOR4A UNC45A XAB2 DNAJA4 LONRF1 TXNDC12 ZC3H7B HSPB9 CANX EDEM2 DNAJC18 LONP1 TMX2 GPSM2 DNAJB9 SKIC3 PPIA TXNDC11 BAG5 NASP TOR2A TMX3 BAG3 PDIA5 AHSA1 HSP90AA1 PHB1 QSOX2 PRPF6 TXN HSP90B1 ERP44 NKTR BAG2 EDEM1 KLC4 ERP29 CLPB CCT6B DNAJC27 FKBP10 EDEM3 HSPE1 CCT8 IFT70A LRP2BP DNAJC22 DNAJC25 DNAJB7 TMX4 CCT5 TTC1 TTC7B CDC37 DNAJC21 ATAD3C HSCB EMC2 CCT6A CTR9 DNAJC3 TTC21B FKBP8 SACS CNOT10 GRPEL2 HSPA9 FKBP14 TANC1 IFIT2 TTC24 PDIA3 CCT3 FKBP9 OPA1 DNAJC5 SUGT1 DNAJC17 ODAD4 TTC3 PHB2 ANAPC7 AIP PPIL3 TTC28 TTC39A HSPD1 TOR1B TRAP1 HSPA4 TTC17 FKBP1B PPP5C LONRF3 DNAJA1 PPIE FICD TOMM34 TTC19 TTC13 TTC9 SPAG1 DNAJB2 HSPA12A TTC12 FKBP11 ATAD3A PPIG APPBP2 PDIA2 IFIT3 ASPH PFDN1 UXT PFDN4 DNAJC4 FKBP3
Column: 41467_2025_65178_MOESM10_ESM.xlsx-Supplementary_Table_8a-SYMBOL; 41467_2025_65178_MOESM10_ESM.xlsx-Supplementary_Table_8c-SYMBOL; 41467_2025_65178_MOESM14_ESM.xlsx-Sup_Fig_16-Unnamed_1; 41467_2025_65178_MOESM14_ESM.xlsx-Sup_Fig_16-Unnamed_12

Genes (54): HSPA14 DNAJC19 PFDN1 TCP1 HSPA9 CCT7 HSPA1A DNAJC2 DNAJA2 BLZF1 DNAJB9 DNAJB4 RIC3 DNAJA1 DNAJC4 DNAJB5 CLPB HSPA13 DNAJB12 DNAJC5B DNAJB8 CCT4 HSPH1 DNAJC3 DNAJC6 DNAJB6 PSMG1 DNAJB11 HSCB HSPA8 RO60 HSPA2 HSP90AB1 TRIM21 HSPD1 CCT6A HSPA4 SEC63 HYOU1 ASF1A ATOX1 DNAJB1 ERAL1 HSPA12B DNAJB14 DNAJA3 DNAJC1 DNAJC24 RAB1A DNAJC5 HMOX1 DNAJB2 DNAJC10 SKAP1
Column: 41467_2025_65178_MOESM14_ESM.xlsx-Figure_1-Unnamed_1

Genes (29): HSPA1A DNAJA3 DNAJB5 DNAJB14 DNAJC15 DNAJC25 DNAJB4 DNAJC4 SEC63 DNAJB2 BAG1 DNAJB8 DNAJB1 HSPA8 ERAL1 PSMG1 DNAJC5 HSP90AA1 DNAJB11 DNAJB6 DNAJA1 HSPA2 DNAJC5B DNAJC11 DNAJA2 DNAJC6 HSPA4 DNAJB12 DNAJB9
Column: 41467_2025_65178_MOESM14_ESM.xlsx-Figure_1-Unnamed_19; 41467_2025_65178_MOESM14_ESM.xlsx-Figure_1-Unnamed_23

Genes (61): ATOX1 HSPA8 DNAJC14 DNAJB5 DNAJA2 HSPA4 DNAJC5 DNAJC4 PSMG3 SKAP1 DNAJC12 DNAJC28 ERAL1 HSPH1 DNAJC10 DNAJC22 DNAJB4 DNAJC1 DNAJA3 DNAJC2 BAG1 DNAJB12 DNAJC8 DNAJC30 DNAJC11 DNAJA1 DNAJC6 HSPA1A TRAP1 COX17 DNAJB14 HSP90AA1 DNAJC25 HSP90AB1 DNAJC17 DNAJC7 DNAJB9 HSPA9 ASF1A DNAJB8 ASF1B BCS1L HSPD1 DNAJC15 DNAJC27 HYOU1 DNAJC19 DNAJB11 RIC3 DNAJB6 DNAJB1 HSPA14 HSPA12B DNAJC5B DNAJC16 PSMG1 HSPA2 HSPA13 DNAJB2 DNAJC3 BBS10
Column: 41467_2025_65178_MOESM14_ESM.xlsx-Sup_Fig_9-Unnamed_1; 41467_2025_65178_MOESM14_ESM.xlsx-Sup_Fig_9-Unnamed_5

Genes (20): CLEC4E RAD23B RGS20 JMJD6 TGIF2LX HSPB7 RPS13 YWHAG TRIM32 PPP6C RPL36 YWHAB PPP2CB DDX53 COX7B H1-4 RNPS1 KRTAP13-1 RPL30 OAS1
Column: 41467_2025_65178_MOESM14_ESM.xlsx-Sup_Fig_13-Unnamed_2

Paper: PMC12638947
